Source: Rummagene, which extracts columns of genes from supplementary tables. Genes are given as human symbols even where the study used another organism, and not in the table's order.

Genes (6): CES1 FAAH LIPG PLA2G7 PRCP PREP
Column: v1.xml-Table_2-Target

Genes (7): ABHD11 ABHD6 APEH MGLL NCEH1 PAFAH2 PPME1
Column: v1.xml-Table_3-Target

Paper: PMC3665514
